Paper: PMC12218265
Gene lists read by software from the paper's tables and supplementary files (Rummagene). Names were converted to human gene symbols, whatever the organism studied; row order is not kept.

Column: 41467_2025_60747_MOESM1_ESM.pdf-32-Antibody
Genes (9): CD14, CD163, CD80, CD86, FABP7, GFAP, IL10, MRC1, TLR4
